Gene lists read by software from the paper's tables and supplementary files (Rummagene). Names were converted to human gene symbols, whatever the organism studied; row order is not kept.

Genes (7): CCN2 CCR2 CSF1R FAP KLRC1 TIGIT VEGFA
Column: 44342_2024_Article_33.nxml-Table_5-Target

Paper: PMC11744992
